Paper: PMC8665411
Gene lists read by software from the paper's tables and supplementary files (Rummagene). Names were converted to human gene symbols, whatever the organism studied; row order is not kept.

Column: mmc5.xlsx-Comparison-Gene
Caption: Supplemental Table S5
Genes (377): CTNNB1 GNG12 KCTD1 BMP6 TSC2 LRP8 ARPC5 UQCRC2 PHGDH DDB2 SLC27A2 YBX3 PDK4 KLHL13 POMP ATP5F1B WIPF1 HAGHL QKI PRPF8 EMC1 ECPAS SRSF10 ATOX1 EMC4 MRPL4 CD83 PKN2 HAUS1 MPL WFS1 RPL13 RBMX KCNMA1 RPN2 SNRPE POC5 OLR1 SLC4A7 NPM1 ASCC3 FAM199X DHX9 S100P RCN1 PRP4K NUSAP1 POLR2B DOCK8 ZNF318 BRCA1 SUPT3H MGAT2 FBL SH3GLB2 XPO7 KYNU TEFM UMPS ALG9 SPECC1L IFT122 AP5B1 RPL13A ATP5MC2 SAP18 RPL27A ZEB1 POTEJ RHOT1 RPL18A SPCS3 ATP5PB ARHGAP29 RBMXL1 CKS2 RPL22L1 TAF1 WLS CCDC47 ASPH VDAC1 TXNIP RSRC1 CTAG2 RNF111 MIGA1 CCDC88B BOP1 IFT172 RTRAF SRP72 AP5M1 ZFAND2A ATP5F1A RPL5 EMC10 PLIN3 BDH2 STYXL1 RRP36 LSM14A MMP12 COL1A2 TTC17 CPSF4 SPATA20 TOP2A PPIF TMPRSS13 ATP5MC3 AFF4 PSMD8 UPF2 POLB BCAT2 TENT5C NUDT21 RPL29 GLUL TLE5 NLRP2 GPRC5C PDE4B DHX33 GM2A HMOX1 MYO5C ATP6V1A IFRD1 ACACA ERMP1 KRT18 TRIM29 CPOX GCN1 TMEM237 GLRX RAC1 BICD2 TAP1 RAB27B ZWINT KATNAL1 ATP6V1H KATNB1 PPWD1 PIK3R4 UBFD1 SSX2IP EXT2 WDR25 CYCS CCDC18 DLGAP4 MED13 POLR1C HIF1A ELF3 KANSL1 EIF3H PPP2CB TM9SF2 PPAT PCYT1A ADGRG1 HSPA2 MAGEA6 FAHD2B CRABP2 IDH1 H1-2 ACSF2 SKA1 MTAP CPA4 RAB12 LRP12 KNDC1 SVOPL RPS6 TPD52 MAF1 PLIN4 FGB PTBP3 COPS7A RSU1 CSTF1 TRIP12 VLDLR YIF1A MRPL13 CAD WDR5 PAF1 MRPS7 PPP2R5D RMC1 YEATS4 SKI SLC2A4 C6orf58 MED21 USP5 C1D ECHDC1 NDUFC2 NEK4 GDF15 MRE11 TATDN1 RNF4 GBF1 PSMA1 LRRC58 LSS EEF1G SIGLEC5 ATP5ME CCT7 STT3A TWSG1 TSC22D2 CUL2 JAK2 WASHC4 CAVIN1 FANCA UQCRQ PRELID3B SMAD4 ATP1B1 LAMA1 AMOTL2 SEC62 RRP7A ALPP KNTC1 HOXC13 DBT NDUFB9 USP25 ATP1B3 CLNS1A RPLP2 OGDHL SS18L2 SLX9 CCDC150 PSMB9 CHMP1B ACLY TBC1D30 RHBDD2 SLC16A6 MRPL27 SCAND1 DOCK7 SLFN5 ARL3 EGLN3 SLC4A2 MFN2 TMEM214 SCFD1 KCTD14 HSPD1 BORCS5 PYGL OAS1 TEX19 APPL1 MTHFD2 PLA2G4A DES RPL6 ATF3 ENO3 CPSF3 MTCL2 CANX IL18 ATP6AP2 EPHX1 MYO1A MYC SDHA UBASH3A RPS12 FNDC3A LIN52 PHLDA3 JAK1 DOT1L TMT1A LCN15 LAMTOR1 GNAI1 CCN1 MVP ETFDH TOR4A MTDH NCBP2 NOP58 PIK3C2B MFAP1 LSG1 CYB561A3 MED10 POLR1A BHLHE40 PLOD3 GRID2IP BORCS8 SLC25A24 ADSS2 GDF7 NAA10 GSTM3 CPM RNF187 ZNF644 ATP6V1G1 SPHK2 AEBP2 APPL2 TIMM17A NSMCE2 RACGAP1 CTH SLC4A9 NDUFA13 FABP3 PRMT7 PLXNA4 JOSD1 STIM1 SFXN1 SLC6A6 RPL35A TSNAX PCSK1 ATG4C CERT1 SDC1 CRADD GET1 TSC22D3 PIGK PLOD1 OGFOD1 LIFR MIB1 CHD8 MYSM1 GNAI3 MXD1 PMEPA1 WRNIP1 LUC7L3 LGALS3BP SKIL CYC1 FBLL1 MICAL2 AZU1 BRD10 TFPI HMGN5 PRKACG SPECC1 SYS1 ACKR3 SKA2 P2RY6
